Paper: PMC12623376
Gene lists read by software from the paper's tables and supplementary files (Rummagene). Names were converted to human gene symbols, whatever the organism studied; row order is not kept.

Column: Table_1.XLSX-Sheet2-Gene
Genes (79): ANK2, ATM, B4GAT1, BAG3, BEAN1, BICD2, BIN1, BMP4, BRCA2, BSCL2, C19orf12, CACNA1A, CACNA1G, CAV3, CAVIN1, CCDC78, CCDC88C, CCT5, CDH2, CFL2, CHAT, CHCHD10, COQ2, CYP2U1, DMD, DOK7, ETFDH, EXOSC9, FBN1, FLNC, FXN, GFER, GMPPB, GNB4, GPD1L, GRID2, GYG1, HK1, HNRNPDL, ITPR1, JAG1, KLHL24, KY, LAMB2, LMNA, LMOD3, LRP12, LRP4, MAG, MME, MPZ, MRPS25, MSX1, MYL3, MYLK, MYOZ2, NEK1, NFKB1, NSUN3, OPA1, PMS2, POGLUT1, POMGNT2, RAB7A, RAF1, RFC1, RUBCN, SCN11A, SCN5A, SCN9A, SCYL1, SGCB, TECRL, TFG, TMEM43, TNNC1, TTBK2, TTN, UBA5

Column: Table_3.XLSX-Sheet1-Gene
Genes (718): AARS1, AARS2, ABCC9, ABHD16A, ABHD5, ACAD9, ACADVL, ACE, ACTA1, ACTC1, ACTN2, ACVR1, ADAMTS15, ADCY6, ADGRG6, ADPRS, ADSS1, AFG3L2, AGL, AGRN, AHNAK2, AIFM1, ALDH18A1, ALDH3A2, ALG13, ALG14, ALG2, ALPK3, ALS2, AMFR, AMPD2, ANG, ANKRD1, ANO10, ANO5, ANXA11, AP4B1, AP4E1, AP4M1, AP4S1, AP5Z1, APTX, AR, ARHGEF10, ARL6IP1, ASAH1, ASCC1, ATG5, ATG7, ATL1, ATL3, ATM, ATP13A2, ATP1A1, ATP1A2, ATP2A1, ATP7A, ATXN1, ATXN10, ATXN2, ATXN3, ATXN7, B3GALNT2, B4GALNT1, B4GAT1, BAG3, BAG5, BEAN1, BET1, BICD2, BIN1, BMP4, BSCL2, C19orf12, C9orf72, CA8, CACNA1A, CACNA1C, CACNA1G, CACNA1H, CACNA1S, CACNB2, CACNB4, CADM3, CALM1, CALM3, CALR3, CAP2, CAPN1, CAPN3, CASQ1, CASQ2, CAV3, CAVIN1, CAVIN4, CCDC78, CCDC88C, CCT5, CDH2, CFAP276, CFL2, CHAT, CHCHD10, CHD8, CHKB, CHMP2B, CHP1, CHRNA1, CHRNB1, CHRND, CHRNE, CHRNG, CIAO1, CLCN1, CLN3, CLTCL1, CNBP, CNTN1, CNTNAP1, COA7, COL12A1, COL13A1, COL25A1, COL6A1, COL6A2, COL6A3, COLQ, COQ2, COQ4, COQ5, COQ6, COQ7, COQ8A, COQ9, COX15, COX16, COX20, COX6A1, COX6A2, CPT1C, CPT2, CRPPA, CRYAB, CSRP3, CTCF, CTDP1, CTNNA3, CTNNB1, CWF19L1, CYP2U1, CYP7B1, DAG1, DCAF8, DCTN1, DDHD1, DDHD2, DES, DGAT2, DGUOK, DHTKD1, DHX9, DMD, DMPK, DNA2, DNAJB2, DNAJB4, DNAJB6, DNM2, DNMT1, DOK7, DOLK, DPAGT1, DPM1, DPM2, DPM3, DRP2, DSC2, DSG2, DSP, DST, DTNA, DUX4, DYNC1H1, DYSF, ECEL1, EEF2, EGR2, ELOVL4, ELOVL5, ELP1, EMD, EMILIN1, ENDOG, ENO1, ENO3, ENTPD1, ERBB3, ERBB4, ERLIN1, ERLIN2, ETFA, ETFB, ETFDH, EXOSC3, EXOSC8, EXOSC9, EYA4, FA2H, FAM111B, FARS2, FASTKD2, FAT2, FBLN5, FBXL4, FBXO38, FDX2, FGD4, FGF14, FHL1, FHOD3, FICD, FIG4, FILIP1, FKRP, FKTN, FLAD1, FLII, FLNA, FLNC, FLVCR1, FN1, FUS, FXN, FXR1, GAA, GAN, GARS1, GATAD1, GBA2, GBE1, GBF1, GDAP1, GDAP2, GET3, GFER, GFPT1, GGPS1, GIPC1, GJA5, GJB1, GJB3, GJC2, GLDN, GLE1, GMPPB, GNB4, GNE, GOLGA2, GOSR2, GPD1L, GRID2, GRM1, GRN, GSK3B, GYG1, GYS1, HACD1, HACE1, HARS1, HCN4, HDAC6, HEXB, HINT1, HK1, HMGCR, HMGCS1, HNRNPA1, HNRNPA2B1, HNRNPDL, HOXD10, HPDL, HRAS, HSPB1, HSPB3, HSPB8, HSPD1, HSPG2, IBA57, IFRD1, IGF1, IGF2, IGHMBP2, ILK, INF2, INPP5K, ISCU, ITGA7, ITPR1, ITPR3, JAG1, JAG2, JPH1, JPH2, JUP, KARS1, KBTBD13, KCNA1, KCNA5, KCNC3, KCND3, KCNE1, KCNE2, KCNE3, KCNJ18, KCNJ2, KCNQ1, KIDINS220, KIF1A, KIF1B, KIF1C, KIF20A, KIF21A, KIF26B, KIF5A, KLC2, KLHL24, KLHL40, KLHL41, KLHL9, KPNA3, KY, L1CAM, LAMA2, LAMA4, LAMA5, LAMB2, LAMP2, LARGE1, LAS1L, LDB3, LDHA, LIG3, LIMS2, LITAF, LMNA, LMOD2, LMOD3, LPIN1, LRIF1, LRP10, LRP12, LRP4, LRSAM1, MACF1, MAG, MAP3K20, MAPK1, MAPT, MARS1, MARS2, MATR3, MB, MCM3AP, MCOLN1, MEGF10, MET, MFN2, MGME1, MIB1, MICU1, MLIP, MME, MORC2, MPDU1, MPV17, MPZ, MRE11, MRPL3, MRPL44, MRPS25, MSTN, MSTO1, MSX1, MT-ATP6, MT-ATP8, MT-CO1, MT-CO2, MT-CO3, MT-CYB, MT-ND1, MT-ND2, MT-ND3, MT-ND4, MT-ND4L, MT-ND5, MT-ND6, MTM1, MTMR2, MTO1, MTOR, MTPAP, MTRFR, MUSK, MYBPC1, MYBPC3, MYH14, MYH2, MYH3, MYH6, MYH7, MYH8, MYL1, MYL11, MYL2, MYL3, MYL4, MYLK, MYLK2, MYMK, MYMX, MYO18B, MYO9A, MYOD1, MYOT, MYOZ2, MYPN, NAGLU, NARS1, NDRG1, NDUFAF1, NEB, NEFH, NEFL, NEK1, NEK9, NEXN, NFU1, NGF, NGFR, NHERF1, NIPA1, NKX6-2, NOP56, NOTCH2NLC, NPPA, NPTX1, NSUN3, NT5C2, NTRK1, NUP155, NUP88, OPA1, OPTN, ORAI1, OTX2, PABPN1, PACSIN3, PAX7, PCNA, PCYT2, PDK3, PDYN, PEX7, PFKM, PFN1, PGAM2, PGK1, PGM1, PHKA1, PHOX2A, PHYH, PI4KA, PIEZO2, PIGK, PIP5K1C, PITRM1, PKP2, PLD3, PLEC, PLEKHG5, PLIN4, PLN, PLP1, PMP2, PMP22, PMPCA, PNKP, PNPLA2, PNPLA6, PNPLA8, PNPT1, POGLUT1, POLG, POLG2, POLR3B, POMGNT1, POMGNT2, POMK, POMT1, POMT2, POPDC1, POPDC3, PPCS, PPP2R2B, PRDM12, PRDM16, PRDX3, PREPL, PRKAG2, PRKCG, PRPH, PRPS1, PRUNE1, PRX, PSAT1, PSEN1, PSEN2, PTRH2, PUM1, PURA, PUS1, PYGM, PYROXD1, RAB7A, RAF1, RAPSN, RBCK1, RBM20, RBM7, REEP1, REEP2, RETREG1, RFC1, RILPL1, RNASEH1, RNF170, RNF216, RNF220, RPH3A, RPL3L, RRM2B, RTN2, RUBCN, RXYLT1, RYR1, RYR2, RYR3, SACS, SAMD9L, SARS1, SBF1, SBF2, SCN11A, SCN1B, SCN2A, SCN3B, SCN4A, SCN4B, SCN5A, SCN9A, SCO2, SCYL1, SDHA, SELENOI, SELENON, SEPTIN9, SETX, SGCA, SGCB, SGCD, SGCE, SGCG, SGPL1, SH3TC2, SIGMAR1, SIL1, SLC12A6, SLC16A1, SLC18A3, SLC1A3, SLC22A5, SLC25A1, SLC25A20, SLC25A26, SLC25A4, SLC25A42, SLC25A46, SLC33A1, SLC52A2, SLC52A3, SLC5A7, SLC9A1, SMCHD1, SMN1, SMPD4, SMPX, SNAP25, SNUPN, SNX14, SOD1, SORD, SOX8, SPART, SPAST, SPEG, SPG11, SPG21, SPG7, SPTAN1, SPTBN2, SPTBN4, SPTLC1, SPTLC2, SPTSSA, SQSTM1, STAC3, STIM1, STUB1, SUCLA2, SUCLG1, SURF1, SVIL, SYNE1, SYNE2, SYT14, SYT2, TARDBP, TBK1, TBP, TCAP, TCF4, TDP1, TDP2, TECPR2, TECRL, TFG, TGFB1, TGFB3, TGM6, THAP11, THG1L, THOC2, TIA1, TIMM22, TK2, TMEM126B, TMEM240, TMEM43, TMEM63C, TMEM65, TMPO, TNNC1, TNNC2, TNNI2, TNNI3, TNNT1, TNNT2, TNNT3, TNPO3, TOMM70, TOP3A, TOR1A, TOR1AIP1, TPM1, TPM2, TPM3, TPP1, TRAPPC11, TRAPPC2L, TRDN, TRIM2, TRIM32, TRIM54, TRIM63, TRIP4, TRPC3, TRPV4, TSFM, TTBK2, TTN, TTPA, TTR, TUBA4A, TUBB3, TWNK, TYMP, UBA1, UBA5, UBAP1, UBQLN2, UCHL1, UNC45B, VAMP1, VAPB, VCL, VCP, VEGFA, VEZF1, VMA21, VPS13D, VPS37A, VPS41, VRK1, VWA1, VWA3B, WARS1, WASHC5, WDR73, WNK1, WWOX, XRCC1, YARS1, YARS2, ZBTB42, ZC4H2, ZFHX2, ZFYVE26, ZFYVE27

Column: Table_3.XLSX-Sheet1-Ensembl_ID
Genes (704): AARS1, AARS2, ABCC9, ABHD16A, ABHD5, ACAD9, ACADVL, ACE, ACTA1, ACTC1, ACTN2, ACVR1, ADAMTS15, ADCY6, ADGRG6, ADSS1, AFG3L2, AGL, AGRN, AHNAK2, AIFM1, ALDH18A1, ALDH3A2, ALG13, ALG14, ALG2, ALPK3, ALS2, AMPD2, ANG, ANKRD1, ANO10, ANO5, ANXA11, AP4B1, AP4E1, AP4M1, AP4S1, AP5Z1, APTX, AR, ARHGEF10, ARL6IP1, ASAH1, ASCC1, ATG5, ATG7, ATL1, ATL3, ATM, ATP13A2, ATP1A1, ATP1A2, ATP2A1, ATP7A, ATXN1, ATXN10, ATXN2, ATXN3, ATXN7, B3GALNT2, B4GALNT1, B4GAT1, BAG3, BAG5, BEAN1, BET1, BICD2, BIN1, BMP4, BSCL2, C19orf12, C9orf72, CA8, CACNA1A, CACNA1C, CACNA1G, CACNA1H, CACNA1S, CACNB2, CACNB4, CADM3, CALM1, CALM3, CALR3, CAP2, CAPN1, CAPN3, CASQ1, CASQ2, CAV3, CAVIN1, CAVIN4, CCDC78, CCDC88C, CCT5, CDH2, CFAP276, CFL2, CHAT, CHCHD10, CHD8, CHKB, CHMP2B, CHP1, CHRNA1, CHRNB1, CHRND, CHRNE, CHRNG, CIAO1, CLCN1, CLN3, CLTCL1, CNBP, CNTN1, CNTNAP1, COA7, COL12A1, COL13A1, COL25A1, COL6A1, COL6A2, COL6A3, COLQ, COQ2, COQ4, COQ5, COQ6, COQ7, COQ8A, COQ9, COX15, COX16, COX20, COX6A1, COX6A2, CPT1C, CPT2, CRPPA, CRYAB, CSRP3, CTCF, CTDP1, CTNNA3, CTNNB1, CWF19L1, CYP2U1, CYP7B1, DAG1, DCAF8, DCTN1, DDHD1, DDHD2, DES, DGAT2, DGUOK, DHTKD1, DHX9, DMD, DMPK, DNA2, DNAJB2, DNAJB4, DNAJB6, DNM2, DNMT1, DOK7, DOLK, DPAGT1, DPM1, DPM2, DPM3, DRP2, DSC2, DSG2, DSP, DST, DTNA, DUX4, DYNC1H1, DYSF, ECEL1, EEF2, EGR2, ELOVL4, ELOVL5, ELP1, EMD, EMILIN1, ENDOG, ENO1, ENO3, ENTPD1, ERBB3, ERBB4, ERLIN1, ERLIN2, ETFA, ETFB, ETFDH, EXOSC3, EXOSC8, EXOSC9, EYA4, FA2H, FAM111B, FARS2, FASTKD2, FAT2, FBLN5, FBXL4, FBXO38, FDX2, FGD4, FGF14, FHL1, FHOD3, FICD, FIG4, FILIP1, FKRP, FKTN, FLAD1, FLII, FLNA, FLNC, FLVCR1, FN1, FUS, FXN, FXR1, GAA, GAN, GARS1, GATAD1, GBA2, GBE1, GBF1, GDAP1, GDAP2, GET3, GFER, GFPT1, GGPS1, GIPC1, GJA5, GJB1, GJB3, GJC2, GLDN, GLE1, GMPPB, GNB4, GNE, GOLGA2, GOSR2, GPD1L, GRID2, GRM1, GRN, GSK3B, GYG1, GYS1, HACD1, HACE1, HARS1, HCN4, HDAC6, HEXB, HINT1, HK1, HMGCR, HMGCS1, HNRNPA1, HNRNPA2B1, HNRNPDL, HOXD10, HPDL, HRAS, HSPB1, HSPB3, HSPB8, HSPD1, HSPG2, IBA57, IFRD1, IGF1, IGF2, IGHMBP2, ILK, INF2, INPP5K, ISCU, ITGA7, ITPR1, ITPR3, JAG1, JAG2, JPH1, JPH2, JUP, KARS1, KBTBD13, KCNA1, KCNA5, KCNC3, KCND3, KCNE1, KCNE2, KCNE3, KCNJ18, KCNJ2, KCNQ1, KIDINS220, KIF1A, KIF1B, KIF1C, KIF20A, KIF21A, KIF26B, KIF5A, KLC2, KLHL24, KLHL40, KLHL41, KLHL9, KPNA3, KY, L1CAM, LAMA2, LAMA4, LAMA5, LAMB2, LAMP2, LARGE1, LAS1L, LDB3, LDHA, LIG3, LIMS2, LITAF, LMNA, LMOD2, LMOD3, LPIN1, LRIF1, LRP10, LRP12, LRP4, LRSAM1, MACF1, MAG, MAP3K20, MAPK1, MAPT, MARS1, MARS2, MATR3, MB, MCM3AP, MCOLN1, MEGF10, MET, MFN2, MGME1, MIB1, MICU1, MLIP, MME, MORC2, MPDU1, MPV17, MPZ, MRE11, MRPL3, MRPL44, MRPS25, MSTN, MSTO1, MSX1, MTM1, MTMR2, MTO1, MTOR, MTPAP, MTRFR, MUSK, MYBPC1, MYBPC3, MYH14, MYH2, MYH3, MYH6, MYH7, MYH8, MYL1, MYL11, MYL2, MYL3, MYL4, MYLK, MYLK2, MYMK, MYMX, MYO18B, MYO9A, MYOD1, MYOT, MYOZ2, MYPN, NAGLU, NARS1, NDRG1, NDUFAF1, NEB, NEFH, NEFL, NEK1, NEK9, NEXN, NFU1, NGF, NGFR, NHERF1, NIPA1, NKX6-2, NOP56, NOTCH2NLC, NPPA, NPTX1, NSUN3, NT5C2, NTRK1, NUP155, NUP88, OPA1, OPTN, ORAI1, OTX2, PABPN1, PACSIN3, PAX7, PCNA, PCYT2, PDK3, PDYN, PEX7, PFKM, PFN1, PGAM2, PGK1, PGM1, PHKA1, PHOX2A, PHYH, PI4KA, PIEZO2, PIGK, PIP5K1C, PITRM1, PKP2, PLD3, PLEC, PLEKHG5, PLIN4, PLN, PLP1, PMP2, PMP22, PMPCA, PNKP, PNPLA2, PNPLA6, PNPLA8, PNPT1, POGLUT1, POLG, POLG2, POLR3B, POMGNT1, POMGNT2, POMK, POMT1, POMT2, POPDC1, POPDC3, PPCS, PPP2R2B, PRDM12, PRDM16, PRDX3, PREPL, PRKAG2, PRKCG, PRPH, PRPS1, PRUNE1, PRX, PSAT1, PSEN1, PSEN2, PTRH2, PUM1, PURA, PUS1, PYGM, PYROXD1, RAB7A, RAF1, RAPSN, RBCK1, RBM20, RBM7, REEP1, REEP2, RETREG1, RFC1, RILPL1, RNASEH1, RNF170, RNF216, RNF220, RPH3A, RPL3L, RRM2B, RTN2, RUBCN, RXYLT1, RYR1, RYR2, RYR3, SACS, SAMD9L, SARS1, SBF1, SBF2, SCN11A, SCN1B, SCN2A, SCN3B, SCN4A, SCN4B, SCN5A, SCN9A, SCO2, SCYL1, SDHA, SELENOI, SELENON, SEPTIN9, SETX, SGCA, SGCB, SGCD, SGCE, SGCG, SGPL1, SH3TC2, SIGMAR1, SIL1, SLC12A6, SLC16A1, SLC18A3, SLC1A3, SLC22A5, SLC25A1, SLC25A20, SLC25A26, SLC25A4, SLC25A42, SLC25A46, SLC33A1, SLC52A2, SLC52A3, SLC5A7, SLC9A1, SMCHD1, SMN1, SMPD4, SMPX, SNAP25, SNUPN, SNX14, SOD1, SORD, SOX8, SPART, SPAST, SPEG, SPG11, SPG21, SPG7, SPTAN1, SPTBN2, SPTBN4, SPTLC1, SPTLC2, SPTSSA, SQSTM1, STAC3, STIM1, STUB1, SUCLA2, SUCLG1, SURF1, SVIL, SYNE1, SYNE2, SYT14, SYT2, TAFAZZIN, TARDBP, TBK1, TBP, TCAP, TCF4, TDP1, TDP2, TECPR2, TECRL, TFG, TGFB1, TGFB3, TGM6, THAP11, THG1L, THOC2, TIA1, TIMM22, TK2, TMEM126B, TMEM240, TMEM43, TMEM63C, TMEM65, TMPO, TNNC1, TNNC2, TNNI2, TNNI3, TNNT1, TNNT2, TNNT3, TNPO3, TOMM70, TOP3A, TOR1A, TOR1AIP1, TPM1, TPM2, TPM3, TPP1, TRAPPC11, TRAPPC2L, TRDN, TRIM2, TRIM32, TRIM54, TRIM63, TRIP4, TRPC3, TRPV4, TSFM, TTBK2, TTN, TTPA, TTR, TUBA4A, TUBB3, TWNK, TYMP, UBA1, UBA5, UBAP1, UBQLN2, UCHL1, UNC45B, VAMP1, VAPB, VCL, VCP, VEGFA, VEZF1, VMA21, VPS13D, VPS37A, VPS41, VRK1, VWA1, VWA3B, WARS1, WASHC5, WDR73, WNK1, WWOX, XRCC1, YARS1, YARS2, ZBTB42, ZC4H2, ZFHX2, ZFYVE26, ZFYVE27
